Source: Rummagene, which extracts columns of genes from supplementary tables. Genes are given as human symbols even where the study used another organism, and not in the table's order.

Genes (13): RPS18 RPS21 RPS25 RPS5 RPS16 RPS20 RPS19 RPS15 PSMD1 RPS17 RPS13 RPS24 RPS23
Column: Table2.docx-0-S26

Paper: PMC9811123
